Gene lists read by software from the paper's tables and supplementary files (Rummagene). Names were converted to human gene symbols, whatever the organism studied; row order is not kept.

Genes (807): COX8A, CHD2, WSB1, SCAND1, CD82, NDUFB11, PFN1, PAIP2B, HLA-B, RPS19, RNF5, DUSP22, CHD7, TRMT112, ARF4, TXLNB, PTP4A3, STAT3, NDUFC1, HEXIM1, TMEM256, RNMT, FKBP8, RANBP2, EPC1, EIF3L, STK4, ARID4B, DDX21, ATF5, TPM4, INTS6, UBXN4, SFPQ, CD55, GNAS, MERTK, ADI1, H2AC11, CCDC85B, CSPP1, TUBB, NCOR1, CCNH, RBM39, MT-ND5, NUDT4, MED13L, ZC3H13, ACTR2, SNRNP70, SNX29, PHACTR1, PNISR, SRP9, MT-ATP6, GADD45A, FTL, APLP2, CD38, ARPC3, ANKRD11, REX1BD, HINT1, RPL13, SPINT2, RASGRP3, CDK2AP2, UBC, CENPC, YME1L1, SNRPG, FNBP4, DHRS9, EFHD2, FOS, PMAIP1, TPR, GADD45B, ATF4, YTHDC1, PTPN2, RPN2, SYNE2, MDK, WDR74, RGS16, MYDGF, XRN1, CDK5RAP3, GPBP1, RPLP0, HOOK2, MT-CO2, NUCKS1, PLEK, ATP5MC2, NDUFC2, PDIA6, RRBP1, RPS4Y1, ANKRD28, KMT2A, TUBB4B, HLA-A, LAPTM4A, ERGIC2, ERC1, ARID1A, TNFAIP3, BHLHE41, AKAP13, TMEM123, TUBA1B, H2AC8, RAB21, ATG2A, RPL9, HNRNPH1, RPLP2, AHNAK, VIM, RBM25, HSP90AA1, INSR, ZNF791, RSRC2, GAPDH, MARCKS, UPF2, UBALD2, IRF2BP2, MXD1, ROCK1, TLE5, PSMB8, USP15, TNRC6B, RPL7A, SEC61G, LAGE3, CLIC1, NCOA3, ZBTB38, PSMB2, TMED2, SERTAD2, DNAJC1, IKZF1, H2BC15, EIF2AK3, RBM38, CYLD, DYNLL1, RPL22L1, CD48, RBM4, DNAJB1, SSR4, CRIP1, PPP1R15B, ATF3, PPM1N, SRSF7, HBA2, S100A13, IER3IP1, MT-ND1, TXNIP, RSF1, PSMB9, KMT2C, IDI1, UQCR10, PDIA3, TSC22D3, NDUFB7, OTUD1, HERC2, OGA, RDX, GAB1, BANK1, KLF6, AREG, NSMCE3, LGALS1, BCL2, USP16, ATG12, CARMIL1, COX7A2, CEP350, PAXBP1, ANKRD36, RPS13, CCDC69, ZFP36L1, ZRANB2, FCRL5, CLINT1, PLEKHG2, EIF4A3, PPP1CA, RAB30, CCPG1, JUND, RIOK3, CTSZ, PRDX4, CCDC186, OSTC, ATP5MF, RPL7, SERP1, CWF19L2, RPS15, CD69, DNTT, DNAJC10, RPS12, CHD6, IER5, CCNL1, ITPR2, ASXL1, H2AC12, ORAI2, VMP1, GNG7, MT2A, LMNA, NUFIP2, ARID5B, SRRM1, CSRNP1, MT-ND4, LY96, TMED10, HSP90AB1, HNRNPU, SRSF9, LSP1, YBX3, TPT1, GOLGA8B, SRGN, CREB3L2, SEC63, RNPEPL1, TRABD, NOP58, MT-ND3, ZNF821, IER3, FBXW7, IFNAR1, WHAMM, LY6E, LSM2, ZNF331, DDX17, SDF2L1, TLE4, ERO1B, C12orf57, NR4A2, MT-CO1, COX7B, RBX1, ATP5MC3, ZC3H12A, CDC5L, ATM, TAF7, KMT2E, MCL1, ABCB9, MAN1A2, RPL35, ASH1L, COX6A1, TNFRSF4, RPS29, ZNF207, SMAP2, ILF3, PARP14, RALGPS2, NDUFB1, KTN1, STRBP, H1-10, MIA3, RPL27A, FXYD5, VPS37B, TES, TRA2A, FAM133B, MYCBP2, CALM1, RPS21, ARRDC3, RSRP1, CPNE5, PDK1, FKBP11, SF3B1, BRD2, RPL37A, SESN1, FTH1, CD79B, ARLN, CDKN1A, LUC7L3, TLE1, RRP12, DYNC1H1, RPS11, MT-CO3, JMJD1C, OGT, SSR1, RB1, PELI1, NCOA7, CD79A, KANSL1, HMGB1, TRIB1, CISD2, TSHZ2, SH3BGRL3, BTG2, NOP53, ARPC5L, EIF5B, FOSB, CCAR1, NFATC2IP, ARGLU1, CXCR4, MANF, MAP1LC3B, SLAMF7, SF1, CCND2, UQCRQ, CPEB4, DPP7, YWHAZ, SELENOS, HNRNPUL1, TMEM208, NOPCHAP1, TMEM156, TLE3, AMD1, TMSB10, CELF2, CHCHD2, MDM4, TUBA1A, LPIN1, MBNL2, CIBAR2, DDIT4, EIF1AY, P4HB, LRRK1, RNASET2, PSMA7, NEDD9, TYMP, GABARAPL1, SNU13, PTPN7, BACH1, ITM2B, PNOC, SEC14L1, ZBTB20, DNAJB4, DDX3X, SDR42E2, CLK1, TMSB4X, NFKBIA, NEDD8, ELL2, BUD23, HERPUD1, TBC1D9, PPP1CC, RHOH, CUTA, SPAG9, CYTIP, CD27, KLHL6, GLUL, METRN, JUN, RAPGEF1, ANKRD36C, RB1CC1, UBR5, TCF4, SAFB2, SEC61B, TMEM14B, RASD1, ATP5MC1, SRSF5, NR3C1, NIPBL, BIRC3, MZT2B, ZFP36L2, SGK1, CDV3, N4BP2L2, PTK2B, MS4A1, CHD9, CD53, UTRN, MT-ND2, CAND1, PRPF38B, SOX4, FNDC3A, SRM, HNRNPA2B1, MAFF, SCAPER, RPS20, PHIP, MIS18BP1, MT-ND4L, HMGB2, ACTG1, FNIP1, SPTBN1, TRA2B, MLXIP, GRB2, MIDN, IL6ST, B2M, CCDC6, ZBTB43, PCM1, LAMTOR5, SRSF10, DERL3, ADGRE5, TRIM44, RPL10, TUT4, JCHAIN, TMF1, TMBIM6, EWSR1, EEF1D, UBR2, H2AC20, TEX14, MBD4, TAX1BP1, USP34, SLC38A2, SLTM, ZNF395, SOD2, SBDS, PNPLA8, BAZ2B, CSGALNACT1, PPP1R2, SPCS2, EIF4E, DAD1, FNBP1, NDUFB4, PER1, AHI1, PTP4A1, PDCD4, CD63, TPM3, TNFRSF18, CLIP1, ID2, PSME1, NME1, USP12, N4BP2, ITGA6, THAP2, SLC25A36, PNP, LRRFIP1, RTN4, NDUFAB1, DDX3Y, PABPC4, EIF3J, RHOB, PRP4K, TOMM7, CFL1, CIRBP, PHF3, IFRD1, CSKMT, SUPT5H, PLK3, LSM5, GOLGA4, CAST, RPS9, PTPN1, CHD4, UBB, GOLGB1, ZBTB10, RRAD, COBLL1, PSMA2, ATP5PO, EIF2AK4, SELENOT, NPIPB11, MTDH, TCF25, SRRM2, ALG5, CD24, EIF1AX, GCC2, FBXL22, H1-2, H1-4, RNF213, REEP5, TMX4, CYTH4, H2BC21, SPATS2, RALY, PJA2, RPL36, JTB, TXNDC15, NEMF, ZNF292, XBP1, PPP2R5C, H4C3, NAMPT, ZFP36, ODF2L, BBX, PPP1R15A, ERP44, FAM13A, ATP5F1D, PIM1, EIF3A, CASP10, IRF1, ATRX, ERN1, ARL6IP4, PKM, HDLBP, LARP1B, YPEL5, SDC1, HSPH1, AKAP9, COXFA4, FCRLA, NFKBIZ, TMEM59, MAP2K3, HES1, SREK1, TP53INP1, PPP1R10, SMCHD1, EZR, BDP1, HSPA1A, H1-3, GPR183, JAK1, OST4, FOXO3, CD47, ZMYND8, IFI16, GTF2I, KDM2A, EIF4G1, ACADVL, DUSP1, COX7C, KAT6B, FCGR2B, BCL2L11, AFF4, CCDC167, PIM2, VPS13C, CFLAR, ST13, S100A6, ATOSA, EIF4A2, DNAJA1, BOD1L1, PRELID1, MEF2C, PPIB, USP3, SON, TRAM2, IER2, SPCS3, TUT7, RFC1, PERP, HSPA1B, ATXN1, IKZF3, TBCEL, USP8, DDX46, EPM2AIP1, TMBIM4, GLCCI1, RAB11FIP1, JUNB, HSPB1, NAP1L1, DNAAF1, ZFC3H1, ANKRD36B, DDX24, NXF1, GLS, HBA1, NUCLEOLIN, HBB, HLA-DOB, CALR, TNFRSF13B, ARID4A, ATP6V0B, SSR3, SYNE1, ASCC3, EIF4B, TOP1, IRF4, RTF1, TMEM107, SF3B5, GTF2F1, HSP90B1, JSRP1, RABAC1, TAGAP, CDC37, ATF7IP, GALNT2, EIF5, NSD3, RPL41, SPTY2D1, H2AJ, RPL36AL, NRDC, RNF19A, PTCH2, PHF14, ITSN2, RPS3, HLA-DQB1, SCAF11, RIPK2, SF3B2, ZNF644, DDX6, SMARCA5, H3-3B, ATP11B, TAF1D, DNAJB9, MKNK2, IGLL1, PURA, SAT1, ANKRD44, U2SURP, BPTF, KDELR2, ARID1B, IGLL5, IRF3, PNRC1, NR4A1, SLAMF1, RPL37, CSNK1A1, EIF3E, ITGA4, PSME2, PRRC2C, MPHOSPH8, ABHD5, OFD1, RBM33, TERF2IP, ICAM3, HLA-DPA1, SSR2, RPS23, GGNBP2, FNDC3B, RGS2, DDX5, RBBP6, TIPARP, KLF2, CRELD2, RPL13A, DDX18, ANKRD12, CNIH1, BCLAF1, PDE4B, CITED2, VKORC1, MT1X, CD44, RPS24, SELENOM, TOGARAM1, DERL2, HP1BP3, DHX36, SIAH2, HSH2D, RPL38, SNRNP200, TARS3, BTG1, PRDM1, TRAM1, RPS3A, PNN, CDK12, NKTR, ERH, PCF11, BTN3A2, SLC25A5, ATP6V1F, TSPYL2, SIK1, VASP, TENT5C, CHD1, SRSF11, MT-CYB, H2BC5, TTC3, CMPK1, A1BG, ZNF281, ERAP2, CD52, CCNL2, MBNL1, HSPA8, POU2F2, CCDC88C, GNG5, IQGAP1, SYF2, HSPD1, MAP3K8, EGR1, PDIA4, RGCC, MEF2A, FUS, LDHB, RNF181, PRDX1, CEBPB, ZFAND5
Column: 40164_2023_382_MOESM4_ESM.xlsx-WM_NC-Unnamed_0
Caption: pre-B cells, pro-B cells and mature B cells based on the progenitor cell marker CD3**4**  Additional file 4. Differentially expressed genes of plasma cells

Genes (1154): HIBCH, LRRFIP1, TCEA1, SEC61A1, PREB, RFTN1, TXNDC5, BANF1, SNRPA1, NOP58, UBE2G1, NHERF1, EIF3E, EAF2, UBE2L6, HNRNPC, H4C3, SEC23B, IFT25, UFD1, CD47, LAMTOR1, RPS26, RPS12, CCDC12, ALG5, ZDHHC24, RPL3, APRT, ERP29, EIF4A2, NTHL1, GSDMD, TSHZ2, CCNC, VDAC2, GUSB, IGLL5, TRAF3IP3, MRPL19, KHDRBS1, ISOC2, JTB, LSM14A, EIF5B, MRPS7, EIF2S1, KARS1, TPI1, UBE2D3, SEC14L1, ADM, RBBP7, KCNMA1, CD38, CCT7, TMEM230, GLRX3, YWHAE, HBB, SRSF5, EMP3, CIBAR2, CYTIP, HMOX2, ACO2, SRSF9, EVI2B, FGFR1OP2, EIF3M, ARF1, AURKAIP1, UBXN1, RPS5, ATP5PO, ITGB1, ACBD3, PMAIP1, HSPA8, PPHLN1, CSNK1A1, SPCS3, PYURF, HLA-E, IFI16, RPL29, ANXA2, USP48, PLAC8, RPL12, TMCO1, CALM2, UQCRFS1, HMGN3, LY6E, GTF2A2, LIMS1, ITGA4, ANP32A, GNAS, CCDC85B, BLOC1S2, SDHD, NANS, GZMA, RPL38, FAM107B, PHB1, PRDM1, SDF2L1, TUFM, GTF3A, RPL7A, SNRPD2, IDH3G, PDIA6, ERGIC3, ATF4, GHITM, PSMA4, RPS24, EIF5A, FKBP11, RPS15, SHMT2, SAT1, ATP5F1A, MEAF6, DERL1, LGALS1, TAGLN2, DDX27, CLK3, COPB2, WDR18, CCDC90B, MYL12B, GNL3, FTH1, AKAP9, CHMP4B, YIF1A, GLT8D1, RPL21, DDX5, VDAC1, PTMA, ZNF706, GRB2, PPIA, ATP5F1E, HNRNPA3, PEPD, UBE2L3, ISCU, ZNG1A, PPM1K, PSMD14, IK, CIAO2B, BTN3A2, GZMH, MPHOSPH8, RALY, TRABD, EIF2A, PRDX6, ARF6, SDHC, EMC7, ENO1, SPATS2, ADA, FBH1, SPAG4, SARAF, FDX1, ZFAND6, EEF1D, ZDHHC12, HMGB1, PPIB, DNAJC8, BAZ1A, WTAP, NACA, CNN2, MS4A1, RAC1, EFHD2, RPL18, PHB2, RALBP1, EIF4H, RPL27A, PRMT2, ARHGAP30, LDHA, ORMDL1, MRPL41, GADD45B, JUN, MRPS12, PSMA5, LAMTOR5, BCAP31, TIMCC, CXCR3, PTP4A2, FERMT3, ATP5MC1, SH2B2, ATF7IP2, PGK1, CAPNS1, LITAF, RNF213, MT-ATP6, SOD1, FBXW5, SAMD9L, HES1, MXD4, CMTM6, CTSH, SPN, ATP5F1D, ACAT1, GLCCI1, ADH5, RPL8, FYB1, GYG1, RPS28, IL16, PSMA1, UBE2J1, MRPS34, MYO1G, YWHAQ, ATG3, TAPBP, LY96, SRP19, MBD2, HNRNPA1, PPP1R2, LMNA, MED10, PLP2, SEPHS2, SH3GLB1, DAXX, LMAN1, COX6B1, PRR13, RTN4, TSC22D3, HLA-A, HCLS1, DCTN3, GNG7, TMEM154, ATG5, PRMT1, MESD, RPL7, TMEM258, HLA-DPA1, TAX1BP1, GYPC, EIF3D, CD3D, CCDC167, MTMR14, LRP10, PERP, UQCR11, HSD17B10, RBBP4, CAPN2, DEF6, DEF8, MT-ND3, SNRPB2, PTP4A3, NCOR2, NDUFB7, DNAJB11, TAP1, PHIP, RNPEPL1, IMP4, SSPN, ST13, PPP1CB, ATP5F1C, PDIA3, SRI, CD79B, BCLAF1, SDHA, PCSK7, C12orf75, PPP3CC, MICOS10, RPLP0, CKLF, RUVBL1, TMPO, SMDT1, MRPL37, CLIC1, PSMB9, UXT, UBE2D2, YWHAB, UBL7, MYBL2, NCLN, RHOH, LTB, SDHB, PDIA4, ATRX, GAPDH, UQCRC2, UCP2, SNRPG, APOBEC3C, EIF3H, IFNAR1, HSPD1, DSTN, TPT1, PSMB8, PPP1CA, RTF1, RSBN1L, SYNGR2, NDUFB3, HLA-DQB1, PCNP, HSP90B1, MZT2B, TRADD, ERO1A, SYF2, SSR4, FOSB, ACP5, FIBP, PSMB2, PCGF5, NPM1, CHMP2A, CCDC32, TXN2, NCOA4, BAG6, CALM1, CCNDBP1, CDC42SE1, RPL36, SLAMF7, POLDIP2, PWP1, OCIAD2, PSME1, NDUFV2, TMEM183A, GLRX5, TLE5, NDUFA9, FBL, GSTK1, NDUFB6, ATP5MK, PSMD11, POLR2J, TMSB10, HEBP2, ADD1, MFF, PLAAT2, ATP5MF, NUDT21, NDUFA13, MCUB, CAPZA1, SET, XRCC6, DYNLRB1, PRPF38B, TXNL1, DNAJC3, RPS21, HLA-C, PIM1, GMPPB, PUS7L, MPG, MRPL12, TMEM50A, ARPC1B, SEMA4A, ATP5MC3, ITGB7, BUD23, BABAM1, TRAPPC1, BIK, MAPRE1, SSR3, SF3B1, SELL, RAP1A, COPE, SRGN, SNRPB, MYCBP2, SELENOM, THEMIS2, HMGN1, BTG2, MYL6, RPLP1, DAZAP1, H2AZ1, ACAP1, RBX1, SRRM2, IQGAP2, C19orf53, BTF3, TXNDC11, H3-3A, MX1, PEBP1, BZW1, MRPL22, DUSP2, PPP4C, HNRNPF, PGAM1, TMED9, IRF4, MT-CO2, DRAP1, CAPZB, KLF2, SMARCB1, SUDS3, RPL31, SLC35B1, CTSC, RPS7, ARHGDIB, TMED5, EWSR1, RNASEH1, PABPC1, ACADVL, UBALD2, ITPA, SCP2, S100A6, IRF1, SRP9, PLAAT3, SPCS1, DHRS7, APOBEC3G, OXA1L, GMFG, COPS6, COPS9, TTC3, NUCLEOLIN, HLA-DRB1, MZT2A, UBB, STMN1, HNRNPR, RPS14, HNRNPD, ENTPD1, RPS10, EIF2S2, ATP5MJ, RPL13, ARHGDIA, ECH1, CD52, SEL1L3, RPL13A, PSMB6, CHCHD2, SSB, RPS4X, POLE4, LYRM4, HP1BP3, HERPUD1, ADRM1, RPS8, CORO7, RPL28, RPL5, RAN, CD9, PAPOLA, CD164, PARL, AHNAK, SNRPD1, SELENOS, MT-ND5, SDC1, PFDN2, HSPE1, DERL2, TMED2, HINT1, NHP2, SDF4, PAIP2, HNRNPK, SF3B2, CTDNEP1, CD27, DNM2, PDCD2, RIPOR2, UQCRQ, RPS18, MDH2, LTC4S, RNH1, SUPT4H1, ADAM19, RTF2, RGS1, BTG1, TOMM22, RAD23A, MTPN, TAPBPL, VCP, ELOB, CCDC69, APMAP, S100A11, ARPC2, TNFRSF17, RPL4, SF3B5, UBE2A, SCAMP2, HADHA, RPS4Y1, EIF4G2, CASP3, DUSP22, CDV3, FKBP2, CD48, PRDX5, ANKRD12, TMEM59, RPN2, SSR1, SEC63, WDR83OS, ATP5MG, RPS15A, AUP1, BRK1, UQCRB, RAC2, CFL1, ATP1B3, MRPS6, KTN1, ILF2, CNBP, TMBIM6, ACP1, WARS1, MTHFD2, SLC25A3, CCT4, ITGB2, VIM, SEC61B, DPY30, ATXN10, ANAPC5, PNN, PABPC4, SEC61G, AHSP, ANXA5, TCF4, SPG21, DNAJC10, JPT1, RPN1, LRPAP1, DECR1, CCT6A, NDUFC2, ICAM3, EZR, SERP1, PSMD2, TNFRSF13B, SRRM1, TEX264, VAMP8, PPDPF, ATP6V0E1, NDUFB9, PHACTR1, SLC44A1, H1-10, UQCRC1, GPSM3, TXNIP, CHST12, DBNL, SURF1, ENSA, REEP5, CD99, SEC11A, N4BP2L2, VDAC3, FMNL1, HNRNPA0, MRPL57, BAG1, TXN, SNRPF, PSMG2, SLTM, ZBP1, SND1, HLA-DRB5, MMADHC, CCL5, TMEM123, ANKRD11, NDUFAB1, RABAC1, NCKAP1L, HBD, RSU1, SMC4, COX6A1, NDUFB8, BLK, RAB7A, PSMA3, GSPT1, ETFA, FABP5, FKBP1A, S100A10, MTDH, NUCB1, RBM42, HDDC2, PYCARD, SLC25A5, NKG7, HLA-DRA, ARPC3, CALM3, ETFB, SERBP1, NCOA3, PSMD13, GPR183, ABRACL, HSH2D, TERF2IP, NUDCD2, FAM177A1, CITED2, NDUFS6, FAM89B, EIF3J, CBX3, CYCS, ISG20, MRPS11, PSMD6, CLEC2D, MYDGF, LRRC59, SELPLG, NCOR1, GPAA1, PLAAT4, UBE2J2, TPR, SH3GLB2, FOS, SLC25A39, GGH, NT5DC2, TSPO, STT3B, CASP4, TIFA, STK17A, CDC42SE2, VAMP5, ERN1, ARL4C, MORF4L2, AP2M1, RPL19, RHOQ, TNFAIP8, XRCC5, NOP10, SRSF10, COX6C, SNF8, RNASE6, DHRS9, RPL15, RAP1B, HMGB2, RPL6, SP100, PKM, CANX, PFN1, RHOA, ACTR2, ARPC5, BAK1, TCP1, C9orf78, GET3, NAA50, PARK7, PSMC2, DYNLL1, SELENOT, TM9SF2, FKBP8, MRPL51, ABCB9, SBDS, TSEN15, PPP1R15A, ARL6IP4, SRP72, HNRNPA2B1, NDUFB5, GORASP2, RPL36A, RPS3, MDH1, PRKCB, RNASET2, HM13, CDC37, UBXN4, EAPP, ISG15, NRDC, CDC42, C1QBP, SH3BGRL3, PSMA2, ARLN, BTK, ANXA6, CTSZ, SUN2, BASP1, RGS2, RPS23, TES, ATP5PD, CDC123, PSMB7, SFT2D1, COX7B, TPD52, TMEM179B, LSP1, NFKBIA, TCF25, RPL14, VAPA, PTPRC, NOSIP, DAD1, POMP, FAM3C, CXXC5, ARF4, MACROH2A1, MFNG, RBM3, TMC6, PSME2, OAZ1, CLNS1A, PPM1G, EIF1AY, RSL1D1, PSMB1, CELF2, DDOST, BUD31, KDELR2, UQCRH, RPS19, SAP18, C11orf58, STMP1, THRAP3, HBA1, GADD45GIP1, CORO1A, EEF1G, SRSF7, EID1, NMI, S100A4, FXYD5, CTSA, ERH, NOP56, CYC1, MORF4L1, VPS28, SRSF2, HTRA2, MPC2, CYBA, TBC1D10C, GDI2, NAP1L4, MIF, CD74, CCT8, TRAM1, SUMO2, U2SURP, UBE2N, AAMP, VOPP1, MT-CO3, IL2RG, C1orf56, ANXA11, LMAN2, CCT3, CALR, EPRS1, IFITM2, EIF3L, PSMA7, MAT2B, EIF3I, TPM4, COMMD3, PPA1, COX4I1, MOB1A, CLPTM1L, PCMT1, HNRNPM, MRPL21, ATP5PF, WIPF1, CDKN1A, MYL12A, ANAPC16, RNPS1, PNISR, MYO1F, SRSF3, TM9SF3, PFDN4, GALNT1, CCT5, STOML2, ARL6IP5, IRF2, BCKDK, DAZAP2, PTRHD1, PAIP2B, UBE2V2, PPP1CC, IRF7, SHKBP1, PSMB3, RGS16, HIGD2A, CAPG, PLEKHJ1, IDH2, FBXO7, TRAPPC3, RPL11, ATP5PB, SNRPE, RTRAF, COPZ1, TPM3, WDR1, GNAI2, CD53, EMC4, CCPG1, RPLP2, B4GALT3, NDUFAF3, SYNCRIP, MT-ND1, TPST2, CSDE1, COX5B, RPS29, KRTCAP2, ECHS1, SMAP1, CPNE5, RPS13, CCL3, PSMD7, PCBP1, ACSS1, GTF3C6, POU2AF1, CD81, COMMD7, MRPS33, LSM7, SMARCC1, MT-CYB, ATP6V1G1, PDHB, SRP14, ZBTB38, P4HB, PA2G4, TBCB, HCST, CCM2, ACTR3, PPP2R1A, H2AZ2, CCR10, CD59, OS9, YBX1, MSN, PIM2, RANBP1, NUDT5, LGALS3, GRK6, TKT, RPS9, MRPS14, MRPL3, CPSF6, RPS6KB2, LSM1, MRPL18, ITM2C, HNRNPU, AKR1B1, RER1, RPL18A, RPL34, SULF2, LIMD2, RPL35, NDUFS2, GABARAPL2, NEDD8, PRELID1, HSPA5, EIF3F, POLR2E, TSC22D4, CAP1, HBA2, TMEM160, PTTG1, NTAN1, ZNF207, MEF2C, ROCK1, DUSP1, TMA7, COX7A2, AP2S1, ATP5F1B, LDHB, VPS29, NCF1, DCPS, MRPL52, AQP3, HLA-DQA1, GNLY, RPA2, TAF9, SSBP1, GUK1, CIAO2A, SNX17, PTPN6, C12orf57, SELENOF, HLA-DPB1, LCP1, NT5C, ACTB, STK4, PSMD4, ARGLU1, LUC7L3, MGAT4A, PARP1, NDUFB10, PRDX3, RASGRP2, UBE2I, UFC1, TIMM8B, RPL39, EHD1, UQCR10, RACK1, CCT2, MPC1, RPSA, LTAP1, COX8A, EVL, TMBIM4, SUMO1, LBR, DCTN2, ATP6AP2, OST4, ADD3, IL32, B2M, COX5A, PDLIM1, H3-3B, EMC3, RGS19, DUT, C16orf54, HLA-B, BAX, UPF3A, FLI1, COTL1, TWF2, MT-ND4, NDUFB2, UBA5, PPIG, ARL5A, DBI, BID, NELFCD, PFDN5, TALDO1, MDM4, S1PR4, MT-CO1, SLC25A6, JCHAIN, TMSB4X, RPL32, COX7A2L, RPS6, HMGN2, EIF3K, JAK1, SEC11C, BIN2, CPNE1, CACYBP, LAMTOR2, SH3BP5, EEF2, MLEC, GIMAP7, RPS2, ARL6IP1, BSG, TDG, VPREB3, MVP, MAP2K2, SCFD1, SRM, SPCS2, PLPP5, CLDND1, HSP90AA1, SNX3, CXCR4, QPRT, EEF1A1, ROMO1, SF3B6, DNAJC7, RNF126, OSTC, CCDC50, TYROBP, TENT5C, UBE2Q1, JUNB, PTGES3, PSMD8, BUB3, RPL10A, STT3A, ACTG1, OAS1, CNPY2, ITM2A, CRIP1, TMED10, EIF3A, SUB1, PPP1R7, SMCHD1, TIMM13, KLRB1, PDCL3, SERF2, SSR2
Column: 40164_2023_382_MOESM4_ESM.xlsx-WM_IgM-Unnamed_0
Caption: pre-B cells, pro-B cells and mature B cells based on the progenitor cell marker CD3**4**  Additional file 4. Differentially expressed genes of plasma cells

Genes (1488): SGK1, GZMB, TMEM14B, UBE2G1, MDK, GMPPA, ABT1, TMEM59, ATP5F1A, TMED2, DNAJB1, RPS26, MRPL57, NBDY, JSRP1, SH3BGRL3, KLF6, POLR2I, MAF1, PWP1, GALNT1, ATG2A, FOS, CKLF, RAC2, VBP1, PSMA4, SHKBP1, SNF8, SDC1, GTF3A, PLK3, LAPTM4A, SRGN, GOLGA8B, BTG1, PDE4B, PSMB7, SELL, TMEM147, GGNBP2, NAPA, MCL1, CMC1, SSPN, ARHGDIA, NKG7, ARGLU1, LSM6, RPS24, FYB1, PSMB2, PSMD2, SCAMP3, DUSP22, RABAC1, CHD1, HSP90AB1, TSPO, CAPN2, NFKBIZ, CCNH, LMNA, FNBP1, SFT2D1, PYURF, SMARCB1, YBX3, GDI2, XBP1, ZFAND5, WDR74, SRSF11, EIF3I, SUCLG1, SLC44A1, TMED10, SSR2, PRDX5, DDT, PTRHD1, RPSA, MTHFD2, PSMB6, DGUOK, REX1BD, TKT, IDS, SDHA, DNAJC3, DPEP1, EVI2B, FNIP1, SET, COPS6, CD79A, RSF1, TXNDC12, UBE2J2, SEL1L3, APOBEC3G, TBC1D10C, CIRBP, TAF9, HNRNPU, FAM89B, CD48, CHD6, EIF3K, UBE2N, CMPK1, MYCBP2, UBE2I, ELAVL1, SLC25A39, SESN1, EZR, APOBEC3C, HLA-DPA1, HBA1, SS18L2, SNRPE, FDFT1, DNAJB4, SDHB, GSTK1, N4BP2, CUTA, ATP5MF, ATP5MJ, RIPK2, ATP6V1G1, IFI16, TCEAL8, PNN, AAMP, SF3B5, DERL2, YBX1, MRPL12, MT2A, CCT3, UQCRQ, CD81, ATP5IF1, SH2B2, HMOX2, VOPP1, SNRPB2, ZNF821, HEXIM1, CD55, MRPL51, SCP2, SNRPD3, CLK1, PAIP2, CD38, SLC25A36, ATP5PD, MIEN1, AKR1A1, PMF1, RASGRP2, EIF4H, NUDT5, SOX4, CAPG, CA1, SUPT4H1, AHNAK, OTUD1, HES1, JUNB, SEC11A, YPEL5, ZNG1A, NUTF2, CACYBP, SEC14L1, HLA-C, PPP1R15A, UTRN, TNFAIP8, SSR1, ATP6AP2, VDAC1, SUN2, RPL10, SDHC, TRA2B, ZRANB2, NPIPB11, PPP1R15B, UBE2D3, MGAT4A, AURKAIP1, SLIRP, ERH, PARL, GPSM3, PDCL3, CAPZA1, MRPS18B, NKTR, EIF3A, ALOX5AP, ERP29, SNRPF, FKBP1A, HNRNPC, EIF3F, TMEM50A, HSP90AA1, JTB, INTS6, CPEB4, CSKMT, IER3IP1, PSMA2, RBM39, NDUFB3, RPL8, ATG3, EEF1E1, EIF2S2, ANKRD12, EIF5A, FBXL22, CD69, TIPRL, NT5DC2, GABARAPL1, LAMTOR5, RPL4, ERP44, RRAD, GAPDH, SUB1, CAST, TXNDC17, HBB, SIT1, RAD23A, PDLIM1, DCTN3, RPL11, C12orf57, DDX24, ATP5F1C, H1-10, MRPL19, VAMP5, MT-ND4L, GABARAPL2, RPL18A, COPS4, TM9SF2, VPREB3, JUN, KRT10, ATP11B, XRCC6, PGAM1, SPAG9, FLOT1, HNRNPD, RPS13, PTPN1, ETFA, VPS37B, TPT1, GTF3C6, ATF5, CST3, AP2S1, LSM2, DDX17, SDHD, TXNL1, BCKDK, BUD23, HSH2D, CIB1, VDAC3, PSMB1, CAPZB, EGR1, IGF1, NSA2, ANXA2, GMPPB, SERTAD2, JPT1, WDR1, ITSN2, BCLAF1, CDK12, CD53, ALG5, UBL5, ZFP36L2, SNU13, HBD, PTPN7, DNAJB9, ZMYND8, RPN2, TIFA, ATXN1, HMGN3, FOXO3, SEC61B, RPS18, UAP1, SKP1, CDC123, GADD45B, ADD3, ARID1B, EEF1A1, RAB5IF, PTPN6, HSP90B1, RPL21, PSMB9, TNFRSF17, THEMIS2, RPL12, LYRM4, RPL18, WDR45, DAZAP1, ENO1, NEDD8, OAS1, AP1S2, LDHA, NDUFC2, GZMH, UPF2, SLAMF1, ACO2, M6PR, MPHOSPH8, RSL1D1, RTF2, C1orf56, IRF7, RNH1, AHI1, WARS1, BIN2, MLEC, LTB, EIF2AK3, ZNF791, CCT4, CDK2AP2, VPS28, NACA, ID2, MYBL2, CD74, EIF4E, RAB5C, MRPL22, COMMD6, HSPH1, MED10, C19orf53, PLAAT4, IL6ST, MT1X, ZFP36L1, TALDO1, PRRC2C, LCK, CHD9, UBL7, H2AC12, MKNK2, NHP2, UBA5, ANKRD36, UBE2Q1, AKAP13, COX7A2L, ATP5PB, IER5, ZFC3H1, NOP10, POLR2G, DBI, YME1L1, BIK, RACK1, HIGD2A, TMED5, NCLN, CCR10, PSME1, TMEM107, UFC1, ATF3, ACADM, PSMD11, MRPS18C, NDUFS8, SNRPD2, NEIL1, ZBTB10, UQCRFS1, PNRC1, BTG2, NDUFB6, EIF4A3, TMEM154, UQCRH, CPNE1, MT-ND1, ARL4C, IDH3G, EBP, NDUFV2, CIAO2B, ERGIC3, RPL34, HNRNPA1, DPM1, BTF3, CLNS1A, NPM1, PCNP, H2AZ1, GLS, TFDP1, SEM1, CNN2, FXYD5, VSIR, OSTC, UBC, SIK1, PSMD6, HLA-DQA1, PSMA7, TOMM7, LTAP1, DUT, GLUL, KDM2A, HIKESHI, C1QBP, PSMG2, PPA1, JUND, KMT2E, DNTT, CCNC, RPL7, ATP5MG, CDC42SE1, GRK6, TXN, GIMAP7, PPP1R10, RTN3, NHERF1, BOD1L1, IGLL5, MDH2, TMEM230, CLINT1, IRF2, COPB2, BCAP31, RPS15, RNMT, NAMPT, GMFG, C11orf58, NOPCHAP1, RPL6, PSMA1, COX8A, DDX3X, OCIAD2, ASAH1, GAB1, BAZ2B, ERAP2, TMCO1, ZDHHC12, MIF, AFF4, PRKD3, SELENOF, TRIB1, SPTSSA, DDIT4, TRAM2, ATP6V0B, HCST, WASHC3, WDR83OS, FDX1, AUP1, DHRS7, EIF2S1, HMGN1, H1-2, DPY30, MICOS10, INSR, MPC1, ARPC2, ERLEC1, PA2G4, PELI1, APRT, TMEM156, MCTS1, IFRD1, HSPD1, ANAPC5, ADM, ZBP1, MT-CO3, SLC25A6, TMED9, APMAP, GORASP2, ATP5MC2, FBL, ELOB, SERP1, FAM133B, LMAN1, IGBP1, ISCU, NFKBIA, MTMR14, SYNGR2, RPL31, NDUFS3, MRPL20, HLA-DMA, RFTN1, MRPS7, SFPQ, PRDX4, EIF1AY, CCDC32, MIDN, SNRPG, MXD1, NDUFA13, CLPTM1L, CISD2, CCT2, TAGAP, NIPBL, AMD1, CSDE1, RSL24D1, AKAP9, COX7C, POLR2L, ACADVL, LAMTOR1, CD47, PNISR, UROD, TSEN15, ARPC3, HSD17B10, CCT5, DDX21, GADD45A, DAD1, CMTM6, PCF11, CD164, DNAAF1, FKBP2, MRPS6, ZNF706, NR4A2, SMAP2, FAM13A, MESD, MFNG, VKORC1, RSRP1, ATM, RGS2, ERO1A, ADA, ERGIC2, TSC22D3, STT3B, CSNK2B, RBM8A, EPC1, PPP4C, LSM1, TMSB4X, UQCRC2, LSM5, CD52, CHST12, CYRIB, RPS3A, SAP18, ANAPC11, B2M, ADRM1, UBA52, PLEKHG2, PFDN4, RPL3, S100A11, YIF1B, TMC6, COXFA4, FAM174C, MZT2B, RFC1, PPP6C, ADH5, CTSH, MYL6, EIF2AK4, H1-3, SNRPC, DUSP2, PPP1R18, CALR, HSPA1B, RANBP1, RIPOR2, RPL38, RASD1, LRRC59, MOB1A, P4HB, ECH1, COX7B, CHST2, ACP1, MBNL2, LGALS3, PDCD2, RBBP6, HNRNPA2B1, TEX14, SELENOT, MRPL21, NR4A1, TBCEL, COPE, TXNL4A, IMP3, RER1, COX7A2, CD2BP2, PTPRC, CYBA, LIMD2, PAPSS1, NAA38, NDUFS5, ATP5MC1, H2BC5, NUCB1, TNFAIP3, PDIA3, BACH1, CCT8, ARID5B, RPS10, BCL2, BTG3, NDUFB4, RPS5, PRP4K, PRDM1, HIBCH, ACTG1, MYDGF, RRBP1, ETFB, H2AC8, EBPL, UQCR10, THRAP3, ZNF331, COBLL1, GSPT1, ARL5A, DERL1, COX6C, TRA2A, NME1, ATP1B3, S1PR4, FBH1, RAP1A, COX5A, PPP1CB, LSM14A, H2BC21, CASP4, PSMC5, IRF4, HLA-B, SARAF, MAT2B, GGH, SRSF9, YTHDC1, PDXK, ARF6, CD3D, PSMD4, RPL23A, RNF126, GPAA1, EIF5, SRA1, LSM10, DDX3Y, SEC13, MORF4L2, RPL19, MPG, ITPA, RBX1, CHCHD2, NDUFA7, DCPS, LGALS1, IFT25, TSG101, LSM4, MT-CO1, DAXX, CAPZA2, CLIC1, PLAAT2, SPN, HLA-DPB1, UCHL3, CENPC, MAP3K8, PPM1G, TPM4, LAT, TXNDC15, EID1, GABARAP, LAMTOR2, SND1, PSMA5, CNPY2, SRRM2, SNRPD1, IRF1, VPS13C, CTSA, SRI, RPL15, PDHB, ZC3H12A, SRSF7, EEF1G, NXF1, DERL3, ZBTB20, MAFF, PRKCB, HAX1, MRPS15, ARRDC3, CCNL1, H2BC15, H2AC11, OGT, CLTA, TRAPPC6A, TYROBP, RAN, MMADHC, SNX3, BASP1, BUB3, KLHL24, SEMA4A, EEF2, NDUFB2, RPL37A, ASH1L, TMX2, B4GALT3, CORO1A, ARPC1B, ITGB7, EDEM2, ZBTB43, IKZF3, MPC2, ZMPSTE24, NEDD9, IER3, SDF2L1, RPS8, KANSL1, HLA-DRB5, AREG, RPL41, PTGES3, MPLKIP, TPST2, TIMM8B, USP34, DYNLL1, STMP1, MRPS34, ITM2A, RPLP1, YWHAB, RPS4X, DYNC1H1, DMAC1, PDIA6, LBR, CALM1, UBE2D2, GNAS, DYNLRB1, ANKRD28, SOD1, PTCH2, FOSB, NAA20, AKR1B1, KRTCAP2, RHOB, TBC1D9, RPL26, CAMTA1, PABPC1, SRM, RUVBL1, TMBIM6, ANKRD36C, SEC23B, CXCR4, LSP1, MRPL34, MT-ND4, GYG1, SERF2, SHMT2, KLRB1, TMEM126A, MVP, NUDT21, ECHS1, PJA2, IRF2BP2, CHD2, WDR18, PMAIP1, SRP72, MRPL18, ARF4, TXNDC5, EIF2A, ACTR3, RPS19, RPN1, PSMD13, VCP, PARP1, GLRX3, BAX, SLC38A2, PPP2CA, ATRX, PSMB3, ANXA7, MZT2A, RPS2, ATRAID, CFLAR, FNDC3B, MT-ATP6, UQCR11, PCMT1, ARL6IP1, HEXB, CITED2, VDAC2, H2AC20, TMEM9B, TLE5, HSD17B11, SPAG7, MRPS21, RALGPS2, DUSP1, DEF6, PGK1, ARPC5, GNAI2, NDUFA11, PAPOLA, RPS7, UXT, RTRAF, PSMA3, DNAJC7, CWC25, UBE2A, PPIA, BABAM1, MTDH, NDUFA6, SPCS1, PARK7, ACTB, CHMP4B, RASGRP3, AP2M1, TAGLN2, SAR1B, RHOA, HLA-DRB1, YIF1A, RPLP0, CCL3, EMC3, RNF19A, SSR4, MGAT1, SSBP1, ST6GAL1, PHACTR1, CPSF6, HMGB1, SPG21, GET3, KMT2C, TP53INP1, BTK, PEPD, PPP1CA, RHOH, GPBP1, RAB30, XRN1, PARP14, PRR13, ATG12, COX14, TBCA, SLC38A5, KMT2A, RGS19, FERMT3, GOLGA4, SNRPB, ERO1B, IER2, PFN1, MANF, POLR2E, RRP12, S100A4, ACSS1, GNG7, TIPARP, LRPAP1, TMEM179B, FIBP, MX1, SRP68, VMP1, PRMT1, OCIAD1, MAP2K1, FBXW7, OST4, SCAMP2, PRDX2, RNF167, STOML2, TXNDC9, MEAF6, POLR2C, ERC1, FTH1, ATXN10, TRAF3IP3, TNRC6B, CDC26, PYM1, USP16, NCOA7, CCM2, PIM2, IDI1, RAB7A, RPL36AL, WSB1, TMX4, NDUFA2, DNM2, ZNF281, MRPL15, KLHL6, PTTG1, TRAPPC1, ANKRD36B, ADD1, TRADD, CCDC6, LIMS1, GZMA, PPP1CC, HLA-DRA, RAB11FIP1, IL32, FTL, ERG28, ANXA6, SRP9, MYL12B, RPS3, MDH1, RPS4Y1, FCGR2B, CALM3, HDLBP, BHLHE41, TMEM208, S100A10, FNDC3A, DNAJC1, PPA2, CNBP, ATOSA, CYC1, IQGAP2, RBBP4, EMC4, UFD1, COX6B1, RGS1, SLC25A5, SUMO2, TXNDC11, BRK1, ATP5PO, ORMDL2, RGCC, EI24, PYCARD, BCL2L11, HNRNPUL1, EIF3E, RPA3, CLEC2D, CDKN1A, FNBP4, CD44, MRPL42, RPL30, PDIA4, ZNF395, PHPT1, MCUB, ITM2C, RNASE6, IQGAP1, ENSA, UBE2L6, AQP3, TNFRSF18, FCRL5, MT-ND3, PECAM1, PPP1R7, BID, MRPL13, CCNDBP1, EIF4G2, CEBPB, DDX5, MYL12A, HNRNPK, PLEKHJ1, NDUFS2, GZMM, FCRLA, LY6E, PMVK, CLDND1, TLE4, HLA-E, UCP2, EMC7, COPS9, NUFIP2, ORMDL1, ATP5MC3, ZFAND6, PLPP5, TAP1, TAF1D, XRCC5, HCLS1, ABCB9, AHSP, CLPP, TRAM1, ELOC, SBDS, ZFP36, PPM1N, TMEM11, SSR3, SPTBN1, DDX6, NDUFB1, IFNAR2, PLAAT3, BRD2, GOLGB1, SAT1, RPL32, NDFIP1, HM13, CD99, RPL39, TMEM258, TLE1, BAK1, MIA3, MARCKS, TEX264, PSMD8, ATP5F1E, NANS, PEBP1, CD59, PREB, JKAMP, TUT4, CD27, ANXA11, HSPA1A, ZNF644, CD83, LEPROTL1, CFL1, NR3C1, MRPL37, VPS29, GLRX5, SUMO1, CCT7, SLC35B1, NAA50, POLDIP2, JCHAIN, CRELD2, ERN1, CCNG1, ISG20, NCF1, MLF2, PNP, PER1, DCTN2, ARL6IP5, CAP1, HLA-DQB1, PFDN2, RNF5, IL16, NT5C, UBALD2, IMP4, SNRNP70, COX6A1, WIPF1, TCEA1, EIF3H, SNRPN, CTSC, NDUFB10, CLIP1, HDDC2, HSPA5, COX4I1, RPS6, MFF, LSM3, TCF25, CAPNS1, MRPL52, SURF4, MSI2, ATP5F1D, MT-ND2, SRPRB, H4C3, NRDC, USP12, KLF2, AK6, DBNL, HBA2, SF3B6, MRPS16, RNF181, NDUFAB1, NTAN1, SRSF6, POLR2F, CIAO2A, ANP32A, PIGT, NUDCD2, SUPT5H, CCL5, MRPS33, SRP19, LSM7, FBXO7, TMEM167A, ATP5F1B, ZNF292, SON, MAP1LC3B, CARMIL1, NOSIP, RSRC2, GTF2A2, RB1CC1, CALM2, SMDT1, MXD4, SPAG4, GUSB, GLRX, MLXIP, ANKRD11, RBM3, IDH2, ABHD5, TRAPPC3, MRPL3, COPZ1, DECR1, HINT1, MYO1G, C12orf75, TUFM, SEC11C, EAPP, EIF1B, MRPL54, RPL36A, RPS14, ATP6V0E1, RPS27L, RPS15A, MRPS14, RPA2, NCOA4, UBE2L3, HNRNPR, NDUFB11, TMEM248, MORF4L1, COMMD3, BANF1, ELL2, MRPL41, RPS11, IL2RG, POLR2J, SNX29, LMF1, NBPF14, NDUFB9, MERTK, A1BG, COX5B, RBM25, EIF6, OSTF1, PKM, MSN, DDIT3, PSMC2, LDHB, TMEM256, RERE, GLT8D1, MEF2A, UBE2V2, UQCRC1, TMBIM4, SPCS2, PSMD14, DRAP1, DHX36, DNAJA1, CREB3L2, LMAN2, MRPL36, ARHGDIB, NDUFB5, RAC1, ATF4, SIAH2, ABRACL, FAU, SDR42E2, TUBB4B, METTL9, ANXA5, CXXC5, RPS28, PRDX3, UBE2J1, ARF1, SRP14, CHD4, SNX17, VAMP8, CCT6A, EIF4E2, ADGRE5, POLE4, ARID1A, C14orf119, VIM, NCOR2, TRMT112, OFD1, NDUFAF8, RHOQ, GUK1, MRPL27, PHB1, HSPB1, EIF3L, HNRNPM, LITAF, EAF2, EMC6, PNPLA8, TIMM13, ISG15, HNRNPF, SLAMF7, TOMM22, JMJD1C, MACROH2A1, CSRNP1, GHITM, S100A6, NDUFB8, PRDX1, PDCD6, TMSB10, OAZ1, MRPL28, DDOST, CANX, LRRK1, PRDM2, ATP6V1F, HNRNPH1, GNG5, CRIP1, ITGB1, STRAP, PCBP1, STT3A, NDUFA9, SCAPER, CASP3, RSU1, ADI1, ITGB2, RPL10A, SPCS3, DNAJB11, TRIR, PABPC4, HLA-A, KDELR2, REEP5, IGLL1, MT-ND5, LAGE3, CDV3, TBCB, LARP1B, HMGN2, RNF7, CD63, TIMM17B, BIRC3, PRKAR1A, ATP5PF, TSPYL2, PTK2B, H3-3A, FUS, RPL5, POMP, ARID4B, CAND1, CTDNEP1, ACAT1, ATP5MK, HADHB, TNFRSF4, HNRNPDL, EIF3M, SERBP1, TXNIP, TPI1, COTL1, OXA1L, PTMA, NAA10, HADHA, EMP3, ARPC5L, SLC25A3, TMA7, H2AZ2, ARLN, PPIB, CYCS, CDC42SE2, H1-4, ISOC2, LYPLA1, ILF2, NDUFAF3, TWF2, RPS9, ARPC4, EIF5B, MRPS12, PSME2, PRELID1, CSTB, LPIN1, TPD52, EIF3D, PSMB8, RNPS1, H3-3B, GNLY, CDC42, PRDX6, SEC61G, KHDRBS1, PAXBP1, RPL37, PPP2R1A, CD24, PTP4A2, BSG, H2AJ, CWF19L2, IFI35
Column: 40164_2023_382_MOESM4_ESM.xlsx-IgM_NC-Unnamed_0
Caption: pre-B cells, pro-B cells and mature B cells based on the progenitor cell marker CD3**4**  Additional file 4. Differentially expressed genes of plasma cells

Paper: PMC9936698 (part 1 of 2)
